Paper: PMC11795050
Gene lists read by software from the paper's tables and supplementary files (Rummagene). Names were converted to human gene symbols, whatever the organism studied; row order is not kept.

Column: mmc3.docx-3-CD19-_IgM-_1
Genes (62): RPS13 RPL37 CALR RPL30 USP5 STRBP RPS29 APOBEC3C HSPE1 CD74 YBX1 HLA-DRB5 ID2 ACTB H4C3 RPP25 RANBP1 RPS15A SLC25A5 ARL3 TXN2 RPLP2 ARL6IP1 NME2 HMGN2 EZH2 LAMTOR5 SRSF9 RAMP1 BRI3 IMP4 PLK1 ADRM1 H1-3 UBE2C CCNB2 POLD4 RPL27A PTRH1 UBE2S H1-4 HNRNPH1 NUCKS1 RPS21 PTTG1 H1-2 NUSAP1 CHURC1 HERPUD1 GHITM PRRC2A POLR3K AURKA RIOK1 CCNB1 COPS6 MYBL2 NUDT8 CTBP1 RPL39 CLNS1A CCR7

Column: mmc3.docx-4-CD19_IgM_1
Genes (16): ATP5F1A RPL37 CD19 H4C3 NDUFB3 NDUFB1 MT-CO1 COX17 CD74 SNRPG COX8A POLR2L SRI MT-CO3 HLA-DRA ENO1

Column: mmc3.docx-5-CD19-_IgM_1
Genes (46): MT-ND1 PCLAF SNRPG MT-ATP6 CENPE SET SNRPA1 BUD23 NUCB2 PLK1 NUSAP1 PSAP POLR2L CALM2 CD52 H1-3 MT-ND2 CCNB2 LGALS1 ATP5MC1 ARL6IP1 YBX1 RAMP1 MT-ND3 MT-CYB CCNB1 EIF5A S100A4 AURKA SNRPE H1-4 H4C3 SLC25A5 CD74 PFN1 RPS20 MT-CO2 UBE2C MT-CO1 RPL39 MT-ND4 RPS29 H1-2 EEF1A1 CD7 PTTG1

Column: mmc3.docx-6-CD19-_IgM-_1
Genes (43): TARS3 CNBP SOX4 CCNL1 RBM20 SPRY1 MT-ND2 MRS2 C15orf61 HDDC3 RALY UBP1 LMAN2 ATG2A PLCG2 TCP1 OPA1 BOD1L1 TTF1 CUTA MT-CO2 SS18L2 ARHGAP21 ISL2 PNPLA4 MT-ND3 H2AJ RHOQ HIPK2 PSMD8 C21orf58 OR6C75 SCLY BUB1 KIF22 ANKRD11 DHX9 GOLGA4 GLRX3 GSPT1 TSLIG2 POLD2 NDUFS2

Column: mmc3.docx-7-CD19_IgM_1
Genes (11): NSUN6 CENPF TOP2A H1-5 CCNB1 H4C3 H1-4 TLE4 PLCG2 CDT1 ASPM

Column: mmc3.docx-8-CD19-_IgM_1
Genes (11): CD19 CDT1 H2AC20 H1-5 HMGB2 CENPF H4C3 TOP2A H1-4 PLCG2 UBE2C

Column: mmc3.docx-9-CD19-_IgM-_1
Genes (98): CD79A MAL HLA-DRB1 NKG7 CXCR4 TCF7 S100A8 AQP3 VCAN SPON2 SERPINA1 GZMA KLRF1 MS4A7 HLA-DRA HLA-DPA1 UGP2 FCGR3A CTSS LST1 SAT1 FCER1G H2AC6 CST3 RPS3A CLU KLRG1 LRRN3 KLRD1 DUSP2 HLA-DQA1 LYZ STMN1 LYAR HLA-DQB1 PCSK7 GPR183 HLA-DMA S100A12 CD8B MS4A1 RGS18 JUNB CD79B LDHB HLA-DPB1 GZMB JCHAIN NOSIP CCR7 FGFBP2 CMC1 GZMK GNLY MNDA BANK1 CD74 NRGN CCL5 GZMH GNG11 FOS PIK3IP1 FCN1 PDE3B CDKN1C LEF1 AIF1 RCAN3 IL7R NUCB2 FCER1A MZB1 CST7 IL6ST PF4 PIK3R1 PRF1 NCOR2 IKZF1 PLEK GATA2 TRADD GP9 S100A9 LTB CD8A RPS13 MYOM2 CD69 NELL2 TUBB1 GPBP1 IFITM3 PPBP CAVIN2 JUN MYH9

Column: mmc3.docx-10-CD19-_IgM_1
Genes (83): NOSIP LST1 FYB1 AQP3 GZMK RCAN3 UGCG PIK3IP1 CST7 LILRA4 TRABD2A NKG7 MS4A1 RGS18 MZB1 NRGN GZMB PTGDS TUBB1 GZMH GZMA IL32 CD79B CCDC50 CAVIN2 TCF7 MYOM2 FOS CCR7 LEF1 NCOR2 IL7R JCHAIN CST3 IRF8 HSP90B1 H2AC6 CD79A PLD4 S100A8 BCL11A RGS10 MS4A7 S100A9 KLRF1 GPR183 FGFBP2 JUNB KLRD1 STX7 PRF1 PPP1R14B IFITM3 TRAT1 FCN1 CCL5 FCER1G PF4 AIF1 PPBP KLRG1 GNG11 CLU PPIB BANK1 HLA-DPA1 TCF4 FCGR3A TCL1A SERPINA1 VCAN MAL CDKN1C SAT1 MNDA LTB IRF7 TNFRSF17 LYZ DUSP2 HLA-DRB1 HLA-DQB1 HLA-DQA1

Column: mmc3.docx-11-CD19_IgM_1
Genes (30): HSP90B1 MZB1 NCOR2 CXCR4 GNLY CCL5 CD1C CCDC50 NKG7 PLPP5 IL4R MS4A1 CD3E IL7R CRIP1 TNFRSF13B TCL1A SPIB YBX3 TNFRSF17 JCHAIN CD3D GPR183 COTL1 CTSW HVCN1 GIMAP7 MARCKS PPIB MEF2C
